Paper: PMC6043426
Source: Rummagene, which extracts columns of genes from supplementary tables. Genes are given as human symbols even where the study used another organism, and not in the table's order.

Column: ajas-31-8-1345.nxml--Targets_genes
Caption: CT quantification was determined by the ΔΔCT method. The primers used are shown in **Table 3**  Target genes and sequences of primersLPLSCDSREBF1YWHAZPRKAA2
Genes (5): SCD, LPL, YWHAZ, PRKAA2, SREBF1
